Paper: PMC5312331
Gene lists read by software from the paper's tables and supplementary files (Rummagene). Names were converted to human gene symbols, whatever the organism studied; row order is not kept.

Column: oncotarget-07-59556-s004.xlsx-HPR-Tumor_vs_Normal_up-Unnamed_19
Caption: were 379 lncRNAs and 695 mRNAs, the expression levels of which were significantly altered (**Table S3**)
Genes (31): ADAM12 CEL CSRP1 DNER ELF3 HMGB3 ICA1 IGFBP7 KLHDC9 LCORL MNX1 MSRB3 NFAT5 NOS1AP PRKAG1 PTPN14 RAB3GAP2 RARB RBM39 RERE SGK3 SIK2 SLC4A5 SLCO5A1 SPP1 SRSF11 TCF7L1 TSNAX TSTD1 UBXN10 ZNF664

Column: oncotarget-07-59556-s004.xlsx-HPR-Tumor_vs_Normal_down-Unnamed_19
Caption: were 379 lncRNAs and 695 mRNAs, the expression levels of which were significantly altered (**Table S3**)
Genes (94): ABHD5 ADARB1 AP1S2 ARHGAP23 ATP7B CASP12 CCDC50 CCL14 CD59 CEP57 CNN3 CREB5 DENND3 EIF4E3 EOGT EPB41L4A ESRP2 FGFR1OP2 GUCY1A1 HEBP1 HHIP HOXA1 HOXA5 IL15RA IL17D IPO5 IRAK3 KMT2C LAMTOR3 LDB2 LHFPL3 LMF1 LMNTD2 LONP2 LST1 MAFK MAPRE2 MCF2L MRC2 NBPF9 NEDD4L NR4A1 NSMCE1 PAPSS1 PCSK5 PDCD6IP PDE1C PEAK1 PEBP4 PKIA PRKCE PSMD14 PTPN21 PTPRG PTPRN2 RAB11A RABL2A RASSF8 RORA RPL21 RUNX1T1 S1PR1 SCAI SDCCAG8 SEMA6D SETD7 SHC3 SKA2 SLC15A3 SLC24A4 SLC25A4 SLC29A2 SMAD9 SNX10 SPDYE3 SPMIP2 SPRYD7 STX3 SYNPO2 TBC1D14 THSD4 TLDC2 TM6SF1 TMED7-TICAM2 TRAF3IP2 TRIM2 TYROBP UACA UBE2D4 USP47 WDR81 WWC2 ZEB2 ZSCAN2

Column: oncotarget-07-59556-s004.xlsx-CR-Tumor_vs_Normal_up-Unnamed_15
Caption: were 379 lncRNAs and 695 mRNAs, the expression levels of which were significantly altered (**Table S3**)
Genes (50): ANP32A CASZ1 CCR6 CDKN2B CHKB CRKL CSDE1 CSRP1 DPYD EBF1 FSIP1 FUBP3 FUT8 GAS6 GLB1L3 GOLGA6L10 GON4L ICA1 IPO13 JMJD4 KANK1 KCNA2 MELTF NPTN PGF POM121 PSMG4 PYM1 RERE RHPN1 RPL30 RREB1 RSBN1L SAMM50 SF1 SIX5 SLC22A5 SLC39A10 SLC9A3 SP2 SPP1 SPTBN5 STX17 SVIL TMEM245 TNRC18 XPO1 ZBTB2 ZCCHC9 ZNF506

Column: oncotarget-07-59556-s004.xlsx-CR-Tumor_vs_Normal_down-Unnamed_15
Caption: were 379 lncRNAs and 695 mRNAs, the expression levels of which were significantly altered (**Table S3**)
Genes (9): DHFR ITLN2 NR4A1 RORA SEMA6D SLC24A4 SPDYE3 SPRYD7 WDR81

Column: oncotarget-07-59556-s003.xlsx-Tumor_VS_Normal_up_248-Upregulated_mRNAs_in_ten_samples
Caption: tumor tissues compared to their non-tumor normal controls (Figure 1A and Tables S1 and **S2**)
Genes (233): ABCC3 ADAM28 ADORA1 AKR7A3 ALK ANKRD36 AP1M2 APOLD1 ARHGEF16 ARID4B ASPH B4GALNT4 BICDL1 BIK BPIFA1 C1orf53 C1orf74 C2CD4A CAPN8 CASK CAST CBX3 CCL19 CCNO CD24 CD27 CDC20 CDKN3 CEACAM1 CENPM CHD4 CHRDL2 CILP2 CKM CLDN3 CLDN4 CLIC6 COL17A1 COL9A3 COPG1 COXFA4L3 CP CRLF1 CSAD CTHRC1 CXXC4 DAP DDX55 DEK DERL3 DLGAP5 DNAH14 DNAJC12 DNAJC22 DNMT1 ECE2 EEA1 EFNA3 EHF ELF3 ENC1 EPHA10 ERICH1 ESPN ESPNL ESRP1 ESRRG FA2H FAM114A1 FAM241B FANCA FASTKD4 FBXO41 FBXW11 FEN1 FICD FIGNL1 FKBP11 FOXA1 FOXA3 FUT8 GALNT1 GGA1 GINS2 GJA9 GJB2 GOLT1A GPC2 GPRIN1 H2AC20 H4C3 HACD3 HES6 HJURP HM13 HMGB3 HNF1A HSPA1B IFI6 IFNAR2 IGLL1 IGLL5 IQCB1 JPT1 KCNK1 KDELR3 KIF11 KLF5 KNOP1 KRT8 KRTCAP3 LCN2 LGALS7 LMAN1 LRATD2 LRRC15 LY6D MARCKSL1 MARVELD3 MCM2 MESP1 MLEC MMP11 MMP12 MMP13 MMP9 MSI2 MTDH MUC21 NAA35 NAXE NBPF10 NECTIN4 NEK2 NFATC2IP NKAP NKAPD1 NOPCHAP1 NT5E NUCKS1 OCIAD2 OVOL1 PACSIN1 PCDH7 PCLAF PCP4 PCSK1N PDCD7 PHLDA2 PIMREG PLEK2 PLPP5 PNOC POLR1F PPFIA1 PPFIBP1 PPIG PRDX4 PROM2 PRR19 PTPN12 PTTG1 PYCR1 PYCR3 RAB25 RAB26 RAMP1 RASAL1 RASEF REL RGS17 RHBDL1 RHOV RMI2 RNF183 RNF213 RPL7L1 S100P SAPCD2 SCNN1B SENP6 SERINC2 SEZ6L2 SFN SGPP2 SLC25A13 SLC26A5 SLC39A11 SLC52A2 SLC6A3 SMPDL3B SOWAHB SP3 SP9 SPAG4 SPDEF SPINK1 SPINK13 SPP1 SRD5A1 SRP72 SRRM2 SUMF2 SUSD4 SYNGR3 SYT7 TAF1D TCEA3 TCEAL8 TCEANC2 TEDC2 TERF1 TFR2 TMCO1 TMEM132A TMEM184A TMEM54 TMEM63C TNFRSF17 TRIM46 TUBB3 UBE2C UBE2T UPF2 USP16 VGF WDR70 WDR86 WFDC2 WNT10A XKRX ZG16B ZNF821

Column: oncotarget-07-59556-s003.xlsx-Tumor_VS_Normal_down-466-Downregulated_mRNAs_in_ten_samples
Caption: tumor tissues compared to their non-tumor normal controls (Figure 1A and Tables S1 and **S2**)
Genes (414): ABCB1 ABCC9 ACE ADAMTS15 ADAMTS8 ADAMTSL4 ADARB1 ADH1C ADIRF ADRB1 ADRB2 AFAP1L1 AGER AGTPBP1 AHNAK AIF1L AKAP12 ALOX5AP AMOTL2 ANKRD37 ANO1 ANO6 ANXA1 ANXA2 ANXA3 ANXA8L1 AP1S2 APLN APOBR AQP1 ARC AREG ARHGAP28 ATP1A2 BCL2A1 BCL6B BEND7 BMP2 BST1 BTG2 C1QA C1QB C1orf115 C1orf162 C1orf54 C5AR1 C7 CAMK2N1 CARD16 CASP1 CAV2 CAVIN1 CBX7 CCBE1 CCDC85A CCL18 CCL2 CCL21 CCL3 CCL3L3 CCL4 CCL4L1 CCN2 CCN5 CCR1 CD163 CD300C CD36 CD52 CD58 CD69 CD93 CDC14A CDC42EP2 CDH23 CES1 CFD CFL2 CHRM1 CITED4 CLDN18 CLDN22 CLEC14A CLEC3B CLIC2 CLIC3 CNRIP1 COL13A1 COL4A5 COL5A3 COX4I2 CPB2 CREM CRIP1 CRYAB CSF3R CSRNP1 CST6 CTSH CXCL12 CXCL2 CXCL3 CYGB CYS1 DAB2IP DACT3 DCN DEFA3 DEPP1 DIPK2B DIRAS3 DNMT3A DOK2 DPEP2 DRC3 DUSP1 ECSCR EFEMP2 EFNB1 EFNB2 EGFL6 EGFL7 EGFL8 EGR1 EGR3 EHD2 EMCN EMP2 EMP3 ENG FABP4 FABP5 FADS3 FAM162B FAM43A FAM89A FBLN1 FBXL7 FCER1A FCER1G FCGR1A FCGR3B FCN3 FERMT2 FIBIN FKBP1B FLT4 FLYWCH1 FOLR3 FOS FOXF1 FPR1 FSTL3 FTL FUT1 FXYD1 FZD1 FZD4 GADD45B GAS1 GCOM1 GFOD1 GIMAP1 GJA4 GJC2 GLIPR2 GMFG GNG11 GNG2 GPIHBP1 GPM6A GPM6B GPR146 GPR152 GPRIN2 GPX3 GSTM2 GSTM5 GUCY1A1 GYPC H3-3B HACD1 HBA1 HBA2 HBB HCAR2 HCAR3 HCK HEYL HHIP HIGD1B HLA-DPA1 HLA-DRA HPGDS HRCT1 HSD17B6 HSPA12B HSPB2 HSPB7 ID1 ID2 ID4 IER2 IGFBP6 IGFN1 IL17D IL6 IQSEC3 ITGAM ITM2A IZUMO4 JAM2 JUN JUNB KANK3 KAZN KCNJ8 KCNK3 KCNMB4 KIF26A KLF2 KLF9 LAMA4 LAMB2 LCAT LDB2 LEPR LGI4 LILRA5 LMTK1 LRCH1 LRRC4B LRRFIP1 LST1 LTB4R2 LTBP2 MAP3K20 MARK3 MASP1 MATN2 MATN3 MCAM MDGA1 MGP MS4A4A MS4A7 MSR1 MSX1 MT1A MT1B MT1E MT2A MTURN MVB12B MXRA7 MYL9 MYOC MYOZ1 NAP1L5 NFKBIA NKD2 NKG7 NOTCH4 NOVA2 NPR3 NRARP NTRK2 OBSCN OLFML2A OLFML3 OMD OSCAR OSR1 OTUD1 PALMD PAPSS1 PAPSS2 PCDH12 PCDHB3 PCDHB4 PCSK9 PDLIM1 PDLIM2 PEAR1 PEBP4 PECAM1 PER1 PF4 PGAP4 PILRA PKN3 PLA2G4C PLXND1 PMP22 PPM1F PPP1R14A PPP1R3C PPP2R2B PRAM1 PRELP PROS1 PRSS21 PRSS23 PTGDS QKI RAMP3 RARRES2 RASIP1 RASL12 RBMS3 RBP4 RBP7 RBPMS2 RCAN1 RETN RGCC RGS16 RGS2 RGS9 RILPL2 RNASE1 ROBO3 ROBO4 ROR1 RRAS RTKN2 S100A3 S100A4 S100A8 S1PR1 SAMHD1 SCARA3 SCARA5 SCGB3A2 SEC14L1 SEMA5A SERF2 SERPINA3 SERPINB6 SERPING1 SFRP1 SFTPA1 SFTPA2 SFTPC SGCA SGCD SGCE SH2B3 SH3BGRL SIGLEC1 SIRPA SLC29A3 SLC35A1 SLCO3A1 SMAD6 SNAI1 SNX22 SOCS3 SOD3 SOSTDC1 SOX17 SOX18 SOX7 SPARCL1 SPOCK2 SPRING1 SPRYD7 SRGN SRPX ST6GALNAC3 STON1 STX11 SULT1A1 SULT1C4 SYDE1 SYN2 SYN3 SYNGR1 SYNPO SYNPO2 SYT15 TAMALIN TBX2 TCF21 TENT5B THBD TM6SF1 TMCC3 TMEM204 TMEM273 TMEM88 TMSB15A TNF TNNC1 TPPP TPSAB1 TPSB2 TRPV2 TSC22D1 TSHZ3 TSPAN2 TUBB6 TYROBP UBASH3B UPK3B VAT1 VSIG4 WFDC1 WNT7A YPEL4 ZBED2 ZFP36 ZNF365 ZNF853

Column: oncotarget-07-59556-s002.xlsx-Tumor_VS_Normal_up_154-Unnamed_27
Caption: profiles in the tumor tissues compared to their non-tumor normal controls (Figure 1A and **Tables S1**)
Genes (65): ADAM12 ANKRD34A ANKRD35 ARL17A BCAR3 CACUL1 CCDC92 CCR6 CD160 CEL CEP43 CHKB CSRP1 DNER DPYD EBF1 ELF3 EMC3 ERV3-1 FUT8 FYB1 GLB1L3 GPHRA GPHRB HJV HMGB3 ICA1 IGFBP7 IGLL5 ITGA10 LIX1L LRRC37A2 MELTF MNX1 NBPF10 NBPF11 NFAT5 NOS1AP NUDT17 PDZK1 PEX11B PIAS3 POLR3C POLR3GL PSMG4 PTPN14 RAB3B RAB3GAP2 RBM39 RBM8A RERE RHPN1 RNF115 RNPEP RO60 SIK2 SLC22A23 SLC39A10 SPP1 TSLIG3A TSNAX TXNIP UCHL5 ZNF117 ZNF664

Column: oncotarget-07-59556-s002.xlsx-Tumor_VS_Normal_down_205-Unnamed_27
Caption: profiles in the tumor tissues compared to their non-tumor normal controls (Figure 1A and **Tables S1**)
Genes (79): ABHD5 ADARB1 ADRM1 AKT3 AP1S2 ARHGAP23 ATP7B CASP12 CCDC50 CCL14 CCL15 CCL4L1 CCL4L2 CD59 CNN3 CREB5 CYP21A2 DDX5 DHFR EOGT EPB41L4A GUCY1A1 HHIP IL15RA IL17D IRAK3 KMT2C LDB2 LMF1 LMNTD2 LONP2 LRIG1 LST1 MAFK NBPF9 NCR3 NEDD4L NR4A1 NSMCE1 PDCD6IP PDE1C PEAK1 PEBP4 PKIA PRKCE PSMD14 PTPRG PTPRN2 RABL2A RORA RUNX1T1 SDCCAG8 SEC24D SEMA6D SHC3 SLC15A3 SLC24A4 SLC25A4 SLC38A2 SNX10 SPDYE3 SPRYD7 STX3 SYNPO2 THSD4 TLDC2 TM6SF1 TMEM132A TMF1 TNXB TRAF3IP2 TRIM2 TYROBP USP47 WDR81 WHR1 WWC2 ZEB2 ZSCAN2

Column: oncotarget-07-59556-s005.xlsx-HRP-Tumor_vs_Normal_up-Upwnregulated_mRNAs_in_samples_from_HPR
Caption: and 695 mRNAs, the expression levels of which were significantly altered (Table S3 and **S4**)
Genes (219): ADAM28 AKR7A3 ALK ALYREF ANKRD36 ARHGEF16 B4GALNT4 BCL11A BICDL1 BIK BTBD2 C1orf74 C2CD2 C2CD4A CASK CAST CBX3 CCN4 CCNO CD24 CD27 CDC20 CDCA4 CDK1 CDKN3 CEACAM1 CENPM CGN CHD4 CHRDL2 CILP2 CLDN23 CLDN3 CLDN4 CLIC6 COL17A1 COL9A3 COPG1 COXFA4L3 CTHRC1 DAP DDX55 DENND1A DERL3 DLGAP5 DNAH14 DNAJC12 DNAJC22 DNMT1 ECE2 EEA1 EFNA3 ENC1 EPHA10 EPOP ESPN ESRP1 ESRRG FA2H FAM114A1 FASTKD4 FBXO41 FBXW11 FEN1 FKBP11 FOXA1 FOXA3 FSAF1 FUT8 GALNT1 GGA1 GJB2 GOLT1A GPC2 GPRIN1 H2AC19 H2AC20 H2AZ2 H2BC21 H4C11 H4C12 H4C15 HACD3 HES6 HJURP HM13 HMGB3 HSPA1B IFI6 IQCB1 JPT1 KCNA3 KCNK1 KDELR3 KIF11 KIF4A KLK1 KNOP1 KRT19 KRT8 KRTCAP3 LMAN1 LRATD2 MARCKSL1 MARVELD3 MCM2 MESP1 MLEC MMP11 MMP12 MMP9 MRPS17 MSI2 MTDH NAXE NECTIN4 NEK2 NFATC2IP NKAP NOPCHAP1 NPM3 NSD2 NUCKS1 OCIAD2 OPLAH OVOL1 P3H4 PACSIN1 PCLAF PCP4 PDCD7 PHLDA2 PIMREG PLPP5 PMAIP1 PNOC POSTN PPFIA1 PPIG PPP1R14B PRDX4 PROM2 PRR19 PRSS8 PTPN12 PYCR1 PYCR3 RAB25 RAB26 RABL6 RAMP1 RASAL1 RASEF REL RGS17 RHOV RMI2 RNF183 RNF213 RPL7L1 RPS14 SAPCD2 SCGB2A1 SCNN1B SCRIB SERINC2 SEZ6L2 SFN SFSWAP SGPP2 SLC25A19 SLC52A2 SMCHD1 SMPDL3B SOCS4 SOWAHB SOX4 SP3 SP9 SPAG4 SPDEF SPINK1 SPP1 SRCIN1 SRD5A1 SRP72 SRRM2 STRIP2 SUSD4 SYNGR3 SYT7 TAF1D TEDC2 TERF1 THOC6 TIGD3 TIMP1 TMEM132A TMEM184A TMEM45B TMEM63C TNFRSF17 TNFRSF18 TRAF2 TRIM46 TUBB3 TUSC3 UBE2C UBE2S UBE2T UGP2 UPF2 USP16 VGF WDR86 XKRX ZCCHC7 ZDHHC9 ZIC2

Column: oncotarget-07-59556-s005.xlsx-HRP-Tumor_vs_Normal_down-Downwnregulated_mRNAs_in_samples_from_HPR
Caption: and 695 mRNAs, the expression levels of which were significantly altered (Table S3 and **S4**)
Genes (403): ABCA10 ABCB1 ABCC9 ACE ADAMTS15 ADAMTS8 ADAMTSL4 ADARB1 ADH1C ADH5 ADIRF ADRB1 AGER AGTPBP1 AHNAK ALOX5AP AMOTL2 ANO1 ANO6 ANXA1 ANXA3 ANXA8L1 AP1S2 ARC ARHGAP28 ARHGAP42 ATP1A2 ATXN1L AVPI1 BCL2A1 BCL6B BEND7 BST1 C1QA C1QB C1orf115 C1orf162 C1orf54 C5AR1 CA2 CAMK2N1 CARD16 CASP1 CASP10 CAV2 CAVIN1 CAVIN3 CBX7 CCBE1 CCDC85A CCN5 CCND2 CCR1 CCRL2 CD163 CD300C CD36 CD52 CD58 CD93 CDC14A CDC42EP2 CDH23 CES1 CFD CFL2 CHRM1 CHST7 CITED4 CLDN18 CLDN22 CLEC14A CLEC3B CLIC2 CLIC4 CNRIP1 COL4A5 COL5A3 COX4I2 CPB2 CRYAB CSRNP1 CSTB CTSF CXCL12 CXCL16 CXCL3 CYGB CYS1 CYTL1 DAB2IP DACT3 DBI DCN DEFA3 DHRS12 DIPK2B DIRAS3 DMAC1 DNASE1L3 DOK2 DPEP2 DPP8 DUSP1 ECSCR EDA EFEMP2 EFNB1 EFNB2 EGFL7 EGFL8 EGR3 EHD2 EMCN EMP2 EMP3 ENG EPM2A ERAP1 EXOC3L4 FABP4 FABP5 FADS3 FAM162B FAM241A FAM43A FAM89A FBLN1 FBXL7 FCER1A FCER1G FCN3 FERMT2 FIBIN FKBP1B FLT4 FLYWCH1 FOLR3 FOS FOXF1 FPR1 FSTL3 FUT1 FXYD1 FZD1 FZD4 FZD7 GAS1 GCOM1 GFOD1 GIMAP1 GJA4 GJC2 GLIPR2 GLRX GMFG GNG11 GNG2 GPIHBP1 GPM6A GPM6B GPR146 GPR152 GPRIN2 GPX3 GSTM2 GSTM5 GUCY1A1 GYPC H3-3B HACD1 HBA1 HBA2 HBB HELQ HEYL HHIP HIGD1B HLA-DRA HPGDS HRCT1 HSPA12B HSPB2 HSPB7 ID1 ID2 ID4 IGFBP6 IGFN1 IL11RA IL16 IL17D IL18 IL6 ITGAM ITM2A IZUMO4 JAM2 KANK3 KAZN KBTBD7 KCNJ8 KCNK3 KCNMB4 KCTD12 KIAA0513 KIF26A KLC1 KLF13 KLF2 KLF9 KLRB1 LAMA4 LAMB2 LCAT LDB2 LEPR LGI4 LMTK1 LRCH1 LRRC4B LRRFIP1 LSAMP LSS LTBP2 LURAP1L MAN2C1 MAP3K20 MARK3 MASP1 MATN2 MCAM MDGA1 MGP MICA MPC1 MRGPRF MS4A7 MSR1 MSX1 MT1A MT1B MTURN MVB12B MXRA7 MYL9 MYOC MYOZ1 N4BP3 NAALADL1 NAP1L5 NCF4 NDN NEXN NFATC3 NFKBIA NIPSNAP3A NKD2 NOTCH4 NOVA2 NPR3 NRROS NTRK2 OLFML2A OLFML3 OMD OSCAR OSR1 OTUD1 PALMD PAPSS2 PCDH12 PCDHB3 PCDHB4 PCSK9 PDLIM2 PEAR1 PEBP4 PECAM1 PER1 PF4 PGAP4 PILRA PLA2G4C PLAAT3 PLCD3 PLLP PLXND1 PMP22 PPM1F PPP1R14A PPP1R3C PPP2R2B PRELP PROS1 PRSS21 PTGDR PTGDS RARRES2 RASIP1 RASL12 RBMS3 RBP4 RBP7 RBPMS2 RETN RGCC RGS2 RGS9 RILPL2 ROBO3 ROBO4 ROR1 RRAS RTKN2 S100A3 S100A4 S1PR1 SAMHD1 SCARA3 SCARA5 SDCBP SEC14L1 SELPLG SEMA5A SEPTIN8 SERF2 SERPINB6 SERPING1 SFRP5 SFTPA1 SFTPC SGCA SGCD SGCE SH2B3 SIDT2 SIGLEC1 SIRPA SLC15A3 SLC35A1 SLCO3A1 SLPI SNX22 SOD3 SOWAHD SOX17 SOX18 SOX7 SPARCL1 SPOCK2 SPRING1 SPRYD7 SRGAP2 SRPX ST6GALNAC3 STON1 STX11 SULT1C4 SYDE1 SYN2 SYNGR1 SYNPO SYNPO2 SYT15 TAMALIN TBX2 TCAP TCEAL7 TCF21 TDRD10 TENT5B THBD TM6SF1 TMCC3 TMEM204 TMEM243 TMEM88 TMSB15A TNFSF12 TNNC1 TPPP TPSB2 TRIM25 TRPV2 TSHZ3 TSPAN2 TUBB6 TYROBP UBASH3B UPK3B VAMP2 VAT1 VMO1 VSIG2 VSIG4 WFDC1 XCL2 YPEL4 ZBED2 ZFP36 ZNF365 ZNF853

Column: oncotarget-07-59556-s005.xlsx-CR-Tumor_vs_Normal_up-Upwnregulated_mRNAs_in_samples_from_CR
Caption: and 695 mRNAs, the expression levels of which were significantly altered (Table S3 and **S4**)
Genes (122): ABCC3 ADORA1 ALK ANXA8 APOLD1 ARHGAP24 ARL17A AZGP1 BICDL1 CD24 CDC20 CKM CLDN6 CLIC6 COL17A1 COL9A2 COL9A3 CRLF1 DEF6 DEK DNAH14 DNMT1 ECE2 EEA1 EFNA3 EHF ELF3 EML2 EPHA10 EPHB6 ESPNL ESRP1 ESRRG EXOSC5 FA2H FAM13A FAM241B FANCD2 FBXO41 FCGBP FICD FKBP11 FUT8 GCAT GDF15 GGA1 GJB2 GOLT1A GPR160 HM13 HSH2D HTR1F IGSF9B IKBKE KDELR2 KDELR3 KIF11 KNOP1 LMAN1 LPAR2 LRRC75B LY6D MARCKSL1 MARVELD3 MMP11 MMP12 MR1 MRM1 MSI2 NAGS NECTIN4 NEK2 NFATC2IP NOPCHAP1 NUCKS1 NUDT16L1 OTULIN PABPC1L PCLAF PDCD7 PLPP5 POU5F1B PPFIA1 PPFIBP1 PYCR3 RAB26 RABGAP1L RMI2 RNF213 RPL7L1 S100A14 SAPCD2 SCGB3A1 SEPTIN1 SGPP2 SLC17A9 SP9 SPINK13 SPP1 SRD5A1 SYTL1 TCEA3 TCEANC2 TEDC2 TFR2 TMEM106A TNFRSF17 TPTE TRIM46 TTC22 UBE2C UBE2T WNT10A XKRX YDJC ZNF117 ZNF44 ZNF514 ZNF530 ZNF551 ZNF821 ZSCAN2

Column: oncotarget-07-59556-s005.xlsx-CR-Tumor_vs_Normal_down-Downregulated_mRNAs_in_samples_from_CR
Caption: and 695 mRNAs, the expression levels of which were significantly altered (Table S3 and **S4**)
Genes (151): ACE ADIRF ADRB1 AGER AHNAK AKAP12 ALDH2 ANO1 ANXA2 ANXA3 ANXA8L1 ARC AREG BMP6 BTG2 C1orf115 CALCRL CAV2 CAVIN1 CCDC85A CCL21 CD58 CD69 CDH23 CLDN18 CLEC4E CPNE2 CREM CRIP1 CSDE1 CST6 CYP26B1 DEFA3 DEPP1 DIPK1B DPEP2 DUSP6 EDNRB EFEMP1 EFNB2 EGR1 EIF4G2 EMCN EMP2 FABP4 FAM167A FAM89A FCN3 FFAR2 FLT4 FN1 FOXF1 FPR1 FSTL1 FUT1 FZD10 GADD45B GJA4 GPC3 GPM6A H3-3B HCAR2 HEYL HRCT1 ID2 ID4 IER2 IFNGR1 IGFBP3 IL17D IL1B IL6 JUNB KLF9 LILRA2 LILRA5 LTB4R2 MASP1 MATN2 MATN3 MDGA1 METRNL MSX1 MT1A MT1B MT1E MT2A MTURN MVB12B MYOC NAP1L5 NCKAP5 NPTN OASL OMD OSBPL9 OTULINL PCSK9 PDLIM2 PECAM1 PF4 PMP22 PNP PRELP QKI RAMP3 RASD1 RCAN1 RGS16 RGS2 RGS9 RHOB RTKN2 RTN4 S100A3 S100A4 S100A8 S1PR1 SCARA3 SERINC1 SERPINA1 SERPINA3 SFTPA1 SKA1 SLC19A2 SLC29A3 SLC38A2 SOCS3 SOSTDC1 SOX17 SPOCK2 SPRYD7 SRPX SRSF5 STX3 SYN2 SYN3 TAMALIN TBX2 THBD TM4SF1 TMEM178A TMEM204 TNNC1 TPSAB1 TSHZ3 TUBA1A UBASH3B WARS1 ZBED2 ZNF365
